Source: Rummagene, which extracts columns of genes from supplementary tables. Genes are given as human symbols even where the study used another organism, and not in the table's order.

Genes (35): PLAUR, CA9, CD58, LCN2, CD14, EGFR, BST2, SPINT1, ITGB6, CEACAM5, ICAM1, LYPD3, TCN1, MMP12, AGRN, CPVL, ECE1, NECTIN2, CLCA2, LY75, PLXNB2, CEACAM1, PROM2, MELTF, PSCA, EFEMP1, KLK5, CD164, COL12A1, MRC2, PVR, F3, ADAM10, ITGB5, NGFR
Column: v1.xml-Table_1-Hallmarks_of_Cancer

Paper: PMC3920745
